Paper: PMC2722734
Source: Rummagene, which extracts columns of genes from supplementary tables. Genes are given as human symbols even where the study used another organism, and not in the table's order.

Column: pone.0006677.s002.xls-Sheet1-Supplementary_table_S2_Candidate_miRNA_targets_annotated_with_the_terms_cell_cycle_lung_cancer_oncogene_or_tumor_suppressor_in_Entrez_Gene_annotations
Caption: terms cell cycle, lung cancer, oncogene or tumor suppressor in Entrez Gene annotations (supplementary **table S2**)  (0.27 MB XLS)  Click here for additional data file
Genes (2482): NHERF4, IFT140, TFDP1, DDX19A, TSLIG3A, LIMD1, H6PD, ABLIM1, PLEC, PLXDC1, PIM1, AFAP1, DBF4B, TRIM26, ZNF587, PARP11, ST8SIA5, PRKDC, TRIB1, VPS33A, TMC5, HOXD9, TUBB, ZFYVE28, ALG9, MAPK4, TGDS, MTFR1L, EPS8L2, WDR62, N4BP3, BCR, RIBC1, CLP1, SHANK1, ESRRA, RNF168, CILK1, KIF2A, HTATIP2, CELSR2, USP42, AIP, OCRL, PAQR9, NUCB1, ERO1A, TANGO2, VSIR, RNF5, TMEM65, ATG5, SLC9A1, FANCC, RAB2B, RPL22L1, TBC1D2B, ARL6IP6, ETNK1, RRM2, MAGEA2B, CENPP, BATF3, NOM1, GLE1, UBE2C, ANXA2, FNDC3B, GPR132, LCP1, SETD3, SMC1A, CPEB4, SCOC, NEURL1, HGH1, SUV39H1, EYA3, ANKMY2, SLC29A1, POPDC1, TMEM176B, COPS7B, OSCP1, EFHC1, LCE2A, GIT2, PHF8, AXIN2, LBR, OGDH, CCNF, HIP1, NKAPD1, OGFOD2, STXBP3, CPOX, STIM1, SOCS6, CEP135, GNA15, PRKAB2, KIF5B, ALG2, FGF5, SMCHD1, SNX18, ADARB2, HOXB7, ZNF687, LDOC1, TTYH3, XKR6, TMEM87A, PRRX1, HBEGF, PDLIM1, XPNPEP1, DUS1L, BICD1, SLC35D2, POM121, PSMC5, ITPRIP, MPC1, HDLBP, POFUT1, KIAA1755, HNRNPC, PDE5A, AEN, DLX2, FOXP4, PEX11B, IGF2, G6PD, MPP2, ZBTB40, PMAIP1, AFF4, FOSL1, TMEM109, C17orf75, PADI1, KDM5D, IKZF2, LAPTM5, SRSF12, MAP2K5, HIC1, SGMS1, HOXA1, STX6, C18orf21, MSL3, RHOT1, PDE4D, MMP1, ADAM19, FAM53C, XPO6, ARPP21, CKAP4, ALPK3, WEE1, HBS1L, MLLT3, U2SURP, C1orf21, PAWR, MTMR9, BRPF3, KCNMA1, ZNF799, EIF5, SLCO4C1, TNS3, FAIM2, MAPK3, MCM4, ZNF557, TRIM25, BCCIP, ACTN4, AMPH, PLPBP, NCAPH, ABAT, IDH3A, NAA40, IER5, LZTS1, UTP15, DPF2, SULT4A1, GIT1, ATXN7L1, ELP1, NRIP1, SCARB1, ARHGDIA, GOLGA7, TM4SF1, GSE1, ZBTB8A, ITIH3, CCDC68, SINHCAF, H2BC12, SPDYE1, FNTB, POLR2D, MKRN1, TSPYL5, FKBP1A, DLX3, SLC37A3, MED21, RABEP1, HK2, RHOF, MLLT6, SFT2D3, MAP4, CALML4, TAL1, SLX1A, SPATA18, LHX2, CEP20, NACC1, SLC35B4, GAN, AQP4, CTAGE1, SEC62, DOT1L, SLC20A1, ZDHHC19, TMEM135, SLC35E1, AP3M1, N4BP1, GTF2I, LGR6, DNHD1, CTSS, SLCO2A1, LCE2D, VEZF1, HSF4, RPL34, SHROOM3, UNK, EPB41, TMUB2, TLNRD1, ATP13A3, MTSS1, EFS, KIF21B, TIPIN, ZFTRAF1, PIGS, ZSCAN25, SOX9, ARL8A, SOX12, LRIT1, USP47, SIRPG, ANO2, CD80, SMARCE1, TRIM9, FAM180A, EDA, E2F6, PLEKHF1, PHF21B, PLIN5, LMAN2L, CDC23, NKAIN1, MAGEA12, HECTD2, VGLL3, GNPTAB, ANGPT4, WIPF1, TOMM34, RNF44, ITIH5, RBFOX2, TP53AIP1, NUFIP1, RNF7, SLC60A2, HMGA2, COG1, SP5, FBXO41, PLSCR4, MT1E, CREM, RAC2, NRAS, DLG3, ABHD17C, UBE2R2, PPIL2, RIOK3, MTMR4, CREG2, UPB1, CDK6, NSF, NAV2, ELF4, FOSB, BCOR, PTGDR, TATDN2, WDTC1, LANCL3, DCAF8, ARL4A, SRGAP1, SERPINB9, TMEM35A, RSPO3, FAM167A, SRSF8, BIRC5, TEAD1, SMPD1, STX16, MOB3A, DVL3, DBNDD2, GDPD1, KCNJ14, NIPA1, PRMT2IP, RALB, CRIPTO, PNPLA5, TASOR2, GALC, DPP6, GJA3, RFC5, TCHP, IQCE, GPATCH8, SWSAP1, ACTC1, NRBP1, RIMS3, MRPS21, SNX33, NME9, CCDC78, CNOT6L, LRRC75A, NFIX, ABCC10, YPEL2, PRKD3, MCFD2, ST6GAL1, C15orf40, ZNF682, CCDC81, KIAA1549, DIDO1, ALKBH3, TRIM14, TUSC2, CEP120, MPPED1, NBPF3, ONECUT2, CIMAP3, EIF4EBP2, TSHZ3, TCF7, IL1R1, DISC1, PPIH, TBL3, HEY2, DCAF7, SLC71A2, SMYD4, NKIRAS2, USO1, CIMIP5, COL9A3, USP21, ARHGAP1, PRX, PRUNE1, ARCN1, UBE2L3, IL17RD, VMAC, ACTN2, MDGA1, IKBKE, NAP1L1, SON, LIN28B, PARS2, FAM217B, SH2D2A, NALF2, RPH3AL, GRINA, ESAM, ACP2, TMEM70, SREK1IP1, DCUN1D2, TWF1, TMEM200B, CHDH, SLC14A2, CDC42SE1, ZNF17, DUSP14, JAGN1, PCLO, HRH4, SMUG1, SLC16A9, TBC1D5, MGAT5B, KREMEN1, F7, KLC2, ESYT2, TMEM50B, CLDN18, GLB1, MBTD1, S100PBP, THUMPD1, MTSS2, TEX264, PIK3R1, ADGRG5, IQCB1, MAPK14, BCKDK, GPX7, HS1BP3, MAP3K7, ABCF1, RGS4, GRK2, HLA-DQB1, DSC2, UBQLN4, LRATD2, EPB41L1, ERCC8, PLAGL1, MAGIX, ANKRD36B, EEF2K, TAF5, NSD2, CASP2, SSTR2, SLC25A24, HPRT1, SMURF1, ABL2, IGSF3, SLC16A2, NLRC3, DPYSL5, RFX2, GRPR, ATPAF1, ZYG11B, PDXP, SGCA, ELL2, BAP1, SPTB, MPP4, QSOX1, DSTYK, PIAS3, CAV3, IFT74, CBR3, ITGA2, IRF2BPL, SIGLEC5, LSMEM2, ACOT2, LRRFIP1, CORO2B, KDM2B, MAP3K4, CEP55, RFWD3, LRFN4, DYRK2, BARHL1, RABGEF1, CACUL1, MICU1, UNG, PELP1, ZDHHC18, GLI2, AGER, OSMR, PRKAR2B, POMZP3, GOLT1B, RAB36, TSPAN9, CENPU, CEP57, ISLR2, PXN, UBN1, PGRMC1, C11orf24, SMIM3, GEMIN7, HTR4, GPATCH3, LCK, TYW5, VCF1, SDC4, PRR13, TPM1, LPIN3, RTCB, SLC2A5, CCDC88A, DIO2, HNRNPDL, MAPT, NF1, SMIM12, SDCBP, PDPR, CHMP7, ADAMTS3, NEUROD4, THBS1, AP2B1, RAVER2, ATP6V1G1, DDX18, DPH1, MRE11, LIG3, RAD51, CCDC9B, MTMR8, RGS16, RBBP4, TRABD, TENT4B, BCL7A, SYP, P2RX6, ZNF449, UCP2, TRPC1, TPPP3, TTLL7, GOLGA1, BAZ2A, GOLGA8B, IMPDH1, MMS19, CRAMP1, MACROD2, EMC10, ANKRD12, LCOR, MAK, GALNT16, PPARGC1B, MAP2, GJA1, ASAP1, ATP5MC3, SEC14L5, SLC25A4, BCAS4, CUL3, MPDZ, MYBL1, ANKRD39, CPD, FBLN5, GATA6, ZC3H7B, KIR2DL4, KCTD10, OLIG1, ZDHHC3, RAD9A, TXLNA, BCAT1, MAP4K3, TRIM29, PTAR1, SLC8A3, B3GAT3, BDH1, NPTX2, MRPS16, RBFOX3, HAND2, CLDN12, DMKN, HAUS2, SRSF1, GHRHR, DZANK1, RPRML, PAPPA, MKX, ASB10, FGF12, GATAD2A, BMP8A, FRS2, ADAMTS5, DPCD, PTCD3, CUL4A, PBOV1, TMEM121B, TBC1D24, AURKB, TJAP1, VPS26B, JRK, KRT80, TOM1L2, SLC38A12, AMOT, CD200, TMEM185A, GUCD1, ULK2, ESPN, TMED5, ITGB8, PDE4A, EHMT2, CAMK2N1, HYPK, TARDBP, RNF8, BCLAF1, SLC38A1, PTPA, ZCCHC2, TREML2, KATNB1, NOTCH4, PPP6R2, CREB3L3, PLSCR3, ARL5A, MAFK, RTKN, PTPRN2, AGAP2, TMCC3, BCL2L2, CEMIP, FBXL7, RABL2A, ENC1, PLCD4, SLAIN2, ZBTB24, IGDCC4, ZNF280B, PTPN13, POLR3D, PCSK6, VCAN, CDC42, GFAP, PRXL2B, FBXO17, SLC35A2, TUBA1A, CENPM, CTSE, PHYHIP, ESRP2, ATP5F1B, MLLT11, PITRM1, HSPH1, ARL3, NUDT16, DPF3, HOOK1, GFER, SENP5, STAC2, ISLR, AMIGO2, CANT1, UVSSA, INTS6, RFFL, ATP6V1C1, ADAMTS6, AGPAT3, TSPAN33, TBL2, MSN, RNMT, JAKMIP2, SOST, TMEM45B, NUP98, MLXIP, IP6K1, RAG1, NEFM, PRDM12, CREB5, TTLL12, CFAP410, EPB41L5, P4HA2, NAA25, DDX54, HACD3, GIMAP1, ARHGAP8, PLCD1, AGFG2, BECN1, BEND4, HMOX2, LPCAT3, GRB2, AQP11, CNNM3, LARP1B, DNAJC25, LANCL2, UBXN10, SYNPO, FHL2, FAM135A, BNIP3, BCAT2, SPIN4, DNAJB12, CMTM7, PBX2, COPS7A, TCF12, DCLRE1B, ITIH6, GJA4, BZW1, ZNF493, RNASE6, MICB, CLASP1, ARMC1, PELI2, RNF216, ATP2B3, SYTL4, NLRX1, MYO1F, TLK1, CALHM1, SSU72, TPD52, RTN4RL1, AVPR2, RAP2B, CENPA, RAB3D, ZBTB10, F2RL2, CD96, ASXL2, SYT11, RTCA, PTGFRN, MAD2L2, BIN3, TRIM58, DHX35, ZNF689, GALE, NME6, NIPSNAP1, BRF2, MAPK6, USH1G, GDF6, SOFU1, HIGD1A, SH3PXD2A, MRTFA, GALNT4, ERLIN1, MYB, CD82, ZNF215, TMEM143, DLL1, SH3BGRL2, CNTNAP2, MTHFD1L, PRPS2, PHKG2, ZBTB34, TUB, STX1A, SF3A3, CDCA4, GGA3, EDN1, HFE, ITSN1, HDGFL3, SARNP, ADGRG1, USP38, LIF, KCNG3, LRRC61, AHSA1, C1QTNF6, SSH2, POT1, CHPT1, SLC7A1, XRCC3, DHX33, MYLK, RASSF4, CPLX1, ANKFY1, ST13, IGF1R, DUSP2, HEYL, RPP14, GALNT7, POLR3A, KCTD13, SLC25A10, PPP2R3C, OXNAD1, RNF20, POC1A, JPH2, RUSF1, DAB2IP, RNF182, C11orf42, TAF5L, SEMA4F, KCNRG, GPR63, STRN, AASDHPPT, MVB12B, C1D, TUBGCP4, PNISR, APC2, BAIAP2, RBM38, GK, CLBA1, ERC1, FGF7, KDM2A, MCPH1, DCPH1, C19orf53, BLOC1S6, MAP7, ZNF618, MRPL48, SLC26A4, TMEM163, C18orf54, HSPA12A, CRKL, REEP1, PPP2R1B, TMEM161B, VDAC2, ALAD, F5, MSL1, NMUR1, NR4A1, NSMCE2, DVL1, AGO1, C3orf52, PGAP1, AFAP1L2, C2CD2, PPT2, RBM19, MMGT1, KDM1B, GPD1, SMG6, ZNRF2, NLGN1, AADAT, SUPT16H, SLF2, NOD1, MTERF4, KCTD12, WFDC12, APOBEC3C, MARCHF4, CCDC174, PPM1E, CYB561, TBC1D25, FAM204A, BSN, SYPL1, FUT9, RPS6KA3, WNT2B, ADGRA2, HECA, PIANP, MLLT10, RUFY3, CPM, MICALL1, B3GALT4, COBLL1, CAPRIN1, PHYHIPL, ADD1, TRIM59, ZNF275, RHPN2, PRELP, GSTCD, ACOX1, PLS1, NTSR1, CNN1, CHEK1, PLPPR2, TSC22D2, TIMM17B, EDN2, UFM1, HNF1A, DCAF4L2, GTF3C4, ADRB1, AMOTL1, RMI2, TLL2, MATN1, ARHGEF15, HTR1D, KCNN3, ISM2, FIZ1, EPB41L4B, SSR3, TTL, YAF2, ACTR2, TACC1, EIF2S2, DIABLO, ZNF766, ZNF318, VIPR2, TGFBR2, ERFE, EIF4G2, LDLR, SIX6, ZNF704, PLPP3, SH2D1B, DDX19B, ASB2, CDIN1, PSCA, FIGN, DICER1, TMEM161A, SLC6A15, PPIA, DDHD2, TOB2, ATG4B, CALN1, SIDT2, F2RL1, FBXL18, MRTFB, LGR4, RAP1GAP2, MTMR12, AMOTL2, YIPF1, LEPROTL1, GNG5, HACD2, ZNF665, NAA30, ZNF516, BFAR, NPHP4, NR4A3, POLG2, CRTAP, ST3GAL2, COL24A1, PLGLB1, MED22, CCDC25, BRS3, CDH23, SLC5A9, RAB28, MUC20, TTLL4, ABHD2, THYN1, STARD3NL, PRDM1, ZNF57, ABCG4, ZNF697, FMNL3, CLASP2, HOXB4, ACACA, DENND1A, MBNL1, ANO7, CACNB1, VTI1B, FAM81A, TLCD3B, MNT, EXOC5, ZNF701, APH1A, HIVEP3, ACVR2B, TOLLIP, CAMK1G, TRMT10A, TTYH2, PRMT8, STARD13, SLC24A1, DHX57, BTBD9, FOXE1, PALD1, P4HTM, ZCCHC9, GK5, PHF20, PDCD11, CD300LG, FGFR1, SLC25A23, GARNL3, TTC21B, LRRC15, CSMD2, ZNF776, KLHDC8B, EIF1AX, KCNAB2, PAK6, EHD3, PTTG1IP, ZNF248, VIPR1, TRIM46, PRKCI, ADRB3, MAP6, CEP85, GPN3, LRIG2, BACH1, POGLUT1, NDRG1, PANX2, DGCR2, ZIC5, AKT2, CIAO1, SUN1, UBOX5, SURF4, SIRT5, STX3, RPP30, NUDC, MTR, CNOT2, ZNF37A, NPEPL1, KAT6A, STARD5, HUWE1, MREG, VDR, SATB2, GNAL, PARP12, ISY1, CABP7, XK, RCOR1, CXCR5, AHCTF1, MALL, COL9A1, TNF, LPCAT1, FUT8, DNMT1, ADRB2, SMPD3, SAMD5, APLN, THRA, GINS1, DARS2, SLC30A7, TMEM127, SLC29A2, SCAMP5, PLEKHB1, PPME1, DLC1, HS6ST2, GPAT4, GOSR2, GNG7, MYH10, ZBTB26, NSUN7, DIRAS2, WIPI2, STXBP5L, VPS4A, NUB1, POU3F2, TCF4, MTCL2, DNMT3B, COX18, FZD4, USP22, GPATCH1, ALKBH1, ZNF546, MIEF1, CDC42EP2, XRN1, DPAGT1, KATNBL1, DYNLT3, PHLDA1, SF3A1, PTGR3, OLFM4, GGA2, PCTP, PROCR, DCX, WASHC4, ARID3B, AP3B2, RBM24, MS4A8, SURF6, GPC6, CCNT2, IGF2BP2, PVRIG, KBTBD2, FCHO1, RSU1, GALNT2, SCYL3, MAN2A2, TGM2, TOMM40L, DRD5, TNNI1, XYLB, FEM1C, MITF, BAHCC1, HAPLN4, ADCY9, UTP25, ATP1B2, RPUSD2, ZNF202, CD276, CLIP1, TEAD3, RNF213, SLC23A2, ABRAXAS1, SMCR8, NKAIN4, DTX3, SPDL1, MGAT4A, SH3PXD2B, ZHX1, USP44, CYFIP2, RHOG, DDI2, SLC29A3, RNASE1, WDR19, SET, VPS33B, MAPKAPK2, ADD2, CALU, SNX3, SPRR2D, NFIB, PDCD6IP, SIX1, SENP2, COL5A2, DCLK1, MGAT1, ALG10B, PPTC7, RASD2, BACH2, ABCF2, GASK1B, KCNK6, PEDS1-UBE2V1, OTP, DNAAF10, AGPAT4, NDEL1, OTUD7B, ARHGAP44, GP1BA, CCNJ, CD59, KSR2, RPS6KA5, UBR4, POLR1B, KRT33B, COL1A1, VAPA, CIAPIN1, CXCR4, YWHAH, RRP1B, AGBL2, SLC2A4, CYP2U1, PGM2L1, TAF9B, PI16, POU2F2, COL4A1, SEL1L, MED26, MKLN1, SNTB2, RGS12, AMER1, PLA2G15, EGR2, SLC17A9, RAD51D, ALKBH8, CT55, PHC3, THTPA, RPRD1B, NFIA, MPHOSPH6, RAB11FIP4, GSTA4, TRANK1, MOB4, KHNYN, MTPN, BCL2, PHF7, PPP1R3B, GCFC2, TAP2, OGG1, ATP13A2, SLC6A14, PACSIN1, APBA1, RPL23A, SMCO4, CDC14B, IRS2, EPHA4, SPIRE1, ZNF644, FAM50B, MID1, CDH3, PATZ1, SMG7, RBFOX1, LTB, SLC25A39, SOX13, RTL10, HOXD13, CCND3, TEPSIN, GCDH, FES, REEP3, FOXN3, DAB2, SLC41A2, GCC2, MAB21L3, EYA1, UBR1, PRSS22, PIEZO1, NR1D2, RNF135, SALL3, SLC25A32, SHCBP1, SOCS4, CDCA7, USP25, ZNRF1, RAPH1, BCL2L11, ADTRP, NLN, PDE7A, ATG13, SIRPB2, AP1S1, SALL4, PPP1R1A, ARHGAP19, SIRPA, SLC5A6, NFKBIL1, AKT3, PGCKA1, ZNF141, DYNC1I1, QKI, PHAF1, PMF1, PHLDA3, ELOVL2, CMTM1, RDX, TANC2, BZW2, CDC25A, MEST, PSMD9, KATNAL1, ICA1L, MAP2K6, PIK3CD, TSEN2, OSBPL7, SMAP1, CD244, TRPM3, CHD5, FHIP2B, TMEM141, ZNF473, SLC25A28, TXLNG, SNRPA1, MAP1A, SLC19A3, GDAP1, ADAMTS19, CBL, TMPRSS13, SERBP1, ZNF577, RTKN2, HAUS6, ZNF365, E2F5, RAB8B, ZIC4, UQCR10, SNRPG, MYO5C, SMC5, GXYLT1, NR1D1, ARC, PCM1, PCP4L1, PERP, C1QTNF5, KCNC4, ACADSB, GLIS3, ELAVL1, FKTN, MUC5AC, SH3GL2, POLDIP2, LSM11, KIF5C, SDK1, TAF8, LTN1, SMARCC1, NHSL3, SMPD4, CBFA2T3, RAPGEFL1, ANKRD34A, FOXO1, POU4F2, CASZ1, ZBED4, PPP4R4, CFAP263, RACGAP1, GPAM, PRDM9, SFXN4, UBASH3B, DIO3, HEMK1, RALGPS1, CEMIP2, TP53TG3, PPP2R5D, TM9SF1, ZNF3, CHRDL1, PRSS12, ABL1, TEDC2, TFCP2L1, OIP5, PARD6B, UBE2D4, SIRPB1, TRIM41, RASA4, NUP188, SPG21, SEPTIN3, B3GAT1, TPMT, NAGA, CDCA5, HIC2, ZNF609, HOXA9, PPP1R3F, CNNM2, ANKRD50, IYD, SMDT1, SUSD6, ZRANB1, CABP1, DTNB, TNS1, FUT4, CDKN1A, MIS18BP1, SLC9A8, NUP62CL, CXCL12, DUSP9, SIPA1L3, PPM1A, AKNA, NPTX1, USP31, ZNF444, ARNT, MAGEA6, ORM1, ADISSP, DIAPH1, DDX31, PHF19, SMAP2, NAT9, PIKFYVE, CDR2, INPP5B, IPPK, PITPNA, TEX2, DENND11, CRIM1, RNF125, FAM20B, GADD45G, POLE4, SLN, RAB5A, TARBP2, PADI2, SLK, LCORL, CPEB2, SLC25A42, CDK5R1, HDDC2, SMARCAD1, CCND1, PDLIM7, DIS3, ASB1, FSD1, SPRYD4, FXYD7, SYDE1, ANKRD46, ATP2B4, ARMC8, C6orf120, POLL, CREB3L2, TSTD2, RAB35, TMEM33, TOM1, ZNF175, INSM2, FOXP1, TIPE3, FAM222A, FUNDC2, LPIN2, MYO19, ATXN7L3, CORO2A, PPP6C, SAMD4B, DRC9, MAF1, BTRC, CARD10, HOPX, SRGAP2, SNAP23, DOCK4, S100A2, ICE2, ZNF273, PNPLA2, CDC42EP1, HDGF, KCNAB1, FAF2, MGA, LAPTM4A, CTDSP1, OLFML1, FAM186B, RAMAC, GEMIN8, MEAK7, CRHR2, SMARCC2, MIF4GD, CCDC86, ZNF491, TMEM145, YRDC, FNDC3A, E2F2, COLQ, NAA15, STC1, GAD1, CHAC1, ETV6, EPB41L4A, MAPK1IP1L, HS6ST1, PHACTR4, C2, PLGLB2, CHUK, WNT16, ABT1, NKTR, HS6ST3, HOOK3, SCMH1, MMACHC, ZCCHC24, MCM7, ATP6V1F, MYRIP, MEIS3, DUSP8, PYCR3, TESMIN, PPP2R5A, ARRDC4, TP53I11, CACNA2D2, RNF144A, GNPNAT1, CTPS1, WT1, THAP9, CAMKK2, VEZT, HMG20A, AAK1, SNRK, RPGRIP1L, TSN, RITA1, MED9, HSPA5, ZFP28, METTL9, TTC7A, ELAVL3, PIGA, SEMA4C, MTMR11, DNAH14, TJP1, ODF2, CAMKV, INPP5A, CKAP2, STAMBPL1, PHLDB1, SIRAL2, PURB, VEGFA, DEF8, SLC8A1, BRWD1, PPIL1, TLN2, GALNT1, CDC42EP3, CDYL, KCNK5, EGLN2, PBX3, CRYBG2, VAMP4, MINDY1, RDH10, NEK3, DEPDC1B, SPOUT1, SCAMP2, LIFR, ARHGEF39, MBNL2, FAM184A, ITPKC, MTURN, EPAS1, PPP1R14C, SUN2, FAR1, TMEM250, GAP43, GPRC5C, FAM131B, MAPK15, ARV1, BSPRY, TMEM98, PKMYT1, CCNJL, PEX19, TSEN15, PRKAA2, TBX2, LSP1, CD86, MIDN, FASTKD2, CAPZB, SREBF2, ARID3A, C2CD5, ZNF135, TMEM18, DUSP7, UBE2G2, ENTPD8, ICMT, TRIM31, LDB3, HPS1, FAM234B, NAV1, HGSNAT, AGPAT2, GABRA4, ZNF747, IQSEC1, ADNP2, MTUS1, SPC25, ARMH3, PLEKHA2, TNK2, IKZF4, CERK, ATG9A, STXBP1, CENPN, GRK3, AFMID, CIAO2A, LHFPL4, RPUSD3, PARP16, YOD1, PLCB4, YIF1B, HOXC10, FNIP1, KLHL30, SPIN1, SLC66A3, FERMT2, SLC34A2, DCUN1D1, MRM1, HERC4, PML, TRMT1L, CSNK1A1, TSPAN14, PEAR1, TBKBP1, HAND1, SMG5, RAVER1, NFASC, KIAA0232, PRKAR2A, STOML1, MEX3A, DPYSL3, BEND7, GNG4, ZBTB39, SLC25A35, RBM12B, KCNE4, MED20, RAE1, SLCO5A1, AKAP9, ALDH9A1, DMBT1, SNTA1, C8orf58, RUBCN, CHIC1, UHRF1, PALM2AKAP2, PRSS23, PPAT, POU4F1, MYCL, MLLT1, PPM1M, MDC1, ARL2, FCGR2B, EPHA7, ATG16L1, BEND3, MAP6D1, CRNKL1, NME4, TMED4, MAD1L1, DTX2, ASIC1, FOXRED1, CD3E, IL6, CSNK2A1, PPP4R1, TRAM2, USB1, STK10, NRBP2, NMD3, ARL2BP, EFNA1, TRAPPC1, DCAKD, CYB5D2, RBSN, P2RY8, CPSF1, METTL8, ADAMTSL4, SLC35A3, CYGB, PTAFR, ERGIC1, RRN3, KCTD15, PNMA2, SLC4A8, STK4, PUDP, FNDC5, MYH9, LYPD3, NBN, GUCA1B, MX2, EDEM1, MOCS3, SRD5A3, PTK7, ARID4A, P2RX5, CYP4A11, WDR13, TMEM184C, PLXND1, STAT5B, IFNLR1, KDM3A, SLC45A4, PEMT, CNOT4, RAPGEF6, ARHGAP24, PITPNC1, RGPD5, PABIR2, SLC39A9, RBM7, RECQL5, STOX2, RFLNA, MMP19, KCNB1, UNC5A, CDT1, TMTC3, ITGAM, ST8SIA3, EXO1, FARP2, AARS1, ZNF562, ATP2B1, CYP26A1, INTS2, RIC8B, TBC1D20, KIF1B, ANP32E, TTC5, PLCXD1, HOXD10, PTPRO, PAQR3, ZNF2, CASQ1, ANKRD49, LRRK1, CPEB1, ENOX2, NTN1, SMYD5, ACVR1, RAB39B, SSX5, TAT, COQ8A, PNKD, HLX, KDM3B, SHANK3, BLOC1S5, EBI3, LONRF1, RALYL, MXD4, WDR73, KRT13, LRP2, SEH1L, MTHFD2, THEM4, KCTD17, SLC41A1, ARHGAP32, ARIH2, ASB13, WARS2, KLC1, NTRK2, IGF2BP1, TK1, GIPC1, MYO5A, EPHA2, SEMA3D, PPP6R3, PRRT2, TCF3, STK35, CCNQ, GPR171, UCP3, ZC3H3, ARAF, UBAC1, PRKCE, ATP8B2, CCNE1, SLC11A2, INTS5, CD99L2, WNT4, EOGT, GDAP2, CD6, OBSCN, CHST7, PCMT1, CDK14, FKBP3, SUPT7L, ZDHHC15, FCN3, BCL7B, CHD4, RFK, MON2, FGD6, RRP15, ITPKB, SBDS, MRPL10, SIMC1, BLTP3A, CDC42BPA, NUP50, LIN7C, AATF, HAUS5, CYP11B1, RBM23, SAYSD1, PLD2, ANAPC5, GCNT3, SRPX2, DOCK5, ALOX12, KHDC4, PRDM16, RETREG3, TECPR2, CSNK1G2, CYFIP1, FAM53B, CD164, NTRK3, AMMECR1L, MAN1A1, CCDC116, AAR2, FBXL12, RPUSD1, CEP164, SH2B3, CNOT11, OLFM1, SERTAD2, CSNK1G1, RBPMS2, ATP2A2, USP10, SUPT4H1, MXD3, EDC3, OTUB2, VXN, ATP7B, TRPM6, RUNX1, SLC35D4, AREL1, GP6, SH3RF3, CHML, MRPL40, MYO18A, IKBKB, GPAT3, NETO1, EPS8L1, PSAT1, BCO2, RAPGEF1, MMS22L, PPP1R8, EEA1, OXSR1, SLC25A22, ANO3, SYNGR3, PLEKHH1, PTPRN, CDC34, THAP2, SPRING1, LONP2, LYN, CX3CL1, DLST, PCDHA11, DHTKD1, SMPDL3B, MUC4, CRY2, GFOD1, MSC, SLC12A6, ERP29, TRIM44, B4GALT1, TRIM13, ZNF649, ZNF547, NRP1, DUSP3, TDRD1, TMPRSS2, ISCA2, SCNN1B, PATJ, SLC66A2, PDS5A, CMBL, CFH, PITHD1, SERPINA10, NIN, CPA4, NEK10, KIF13B, NT5DC3, FPGS, MMD, ZNF343, TNFRSF11A, DCTN3, ATF7, TMEM201, PPM1J, RIPK4, PLAGL2, RPF1, UBE2N, RIMBP2, OLFML2A, TUBGCP3, ETNK2, PELI3, MLXIPL, EML4, NUMBL, SLC12A9, EPS15L1, EFHD2, BMP8B, MAP3K20, CCDC134, LONRF2, WDFY2, RAB3IP, VGLL2, WDR89, ZDHHC9, CRLF3, TMEM132B, PAICS, DUSP16, ENAH, SH3BP5, PCBP4, GPANK1, HIF3A, CC2D1B, NAA16, ERAL1, SKIC8, PM20D2, RSL1D1, TENM2, SMC2, AP1S3, ELOVL4, ZBTB46, MBD3, EOLA2, PHC1, MYADM, CEBPD, DNAH11, PIK3C2B, PIP4K2C, HOXC13, SLC39A3, COCH, WWC2, FGFRL1, POLD3, HERC2, SELENON, MARS2, CYREN, NMNAT2, PSME3, LYSMD4, TFAP2C, ELK1, MMP24, NFATC4, ADIPOR2, COIL, HOXC5, JCHAIN, PIP4K2A, CCNB1, CD302, ZNF566, LETMD1, CLIC5, C12orf43, KLF12, PFKFB3, PPARD, ATP9B, CTDSPL, COQ7, OTUD3, SFXN2, LOXL3, CYP26B1, PEG10, CFAP57, KIAA0930, FOXJ2, HUNK, PDS5B, SKA1, ATF3, NT5M, RHOU, DCP1A, PTK6, TRIAP1, FRMD1, ISOC1, IQGAP1, SPRYD7, DLX6, F8, AKT1, NEXMIF, XKR8, CPSF2, RTL8A, TMEM234, LFNG, GAB2, KLHL6, EZR, SH3TC2, CEP85L, WDR38, MFSD8, CACNA2D1, GLS2, DAPK1, COL12A1, TAF15, HMGA1, MICOS10, ZNF578, TK2, TNFRSF8, KCNJ12, NCOA5, OTX1, USP24, LIMD2, SYT15, STON1, SNRNP48, TRIB2, TSPAN5, LRRC17, SPECC1L, SDF2, MAP9, EPHB2, NF2, FRMD4A, ZNF614, CHST3, PROSER3, NUDCD2, SLC16A10, NR2C2, CFAP418, SPRED1, FBLN1, CTNS, PLXNA2, MED13L, HORMAD2, CACFD1, GPR68, ARHGAP20, LRP4, PAQR7, TET3, TP53RK, SLC46A1, FAM91A1, KRT86, CARMIL3, NPR2, SRD5A2, RHEB, PRRC2B, ZNF200, RNF38, TIGAR, LEFTY1, IL12RB2, ZNF407, CHD2, CSNK1G3, TMEM184B, NFATC3, AVEN, PPP1CB, MAP3K1, MOB3B, RABL3, ZNF783, HSP90AA1, FN3KRP, POP4, MED28, CEBPB, NLGN2, ARHGAP28, RASSF5, PSMD3, ROBO4, ZNF710, ZNF155, IGF2BP3, PXDN, SLC35B1, RAB11FIP1, ATP11A, ANKS6, FAS, RTTN, FOXO3, DBT, PMM1, LBH, CD209, ZMIZ1, PLXNA1, ZNF217, SPATA2, CDV3, ZNF395, SLC39A1, TBL1XR1, CDKN2D, IPO5, ADRA1B, ENTREP3, BOLA3, ABCB9, ISCU, NDUFB3, COL14A1, RAB15, USP6NL, CDCA7L, IL15RA, SIPA1L2, RELT, URM1, EMP2, DISP2, ARHGAP26, TMEM45A, PPFIBP1, IGFBP3, ACOT7, PAX8, SLC8A2, KDM4D, LYPD6, SLC39A14, RAB40B, STK40, WASF3, SYN1, SPIN3, CHD7, OSBPL3, BGN, CNNM1, CD274, TBC1D13, STAB2, GMPR2, RNFT2, SRM, TRMT13, ALDH8A1, SLC25A12, WSCD1, PLA2G2F, LUC7L3, LRRC20, BARX2, RUNX3, PAQR5, ACER3, RASL12, FAM110B, SIGLEC11, MEF2D, RHOQ, FAM133A, UBE2Q1, CCP110, CLDN11, DLG4, GRPEL2, KIF27, WWOX, POGZ, TLCD4, EIF4B, BCL9, BRCC3, TIGD5, NUDT8, MTAP, DFFA, ATG2B, AKAP11, MBOAT1, RGMA, SH2D3C, CAMKK1, OTUD4, NCAM1, GATM, ZNRF3, PILRB, SLAMF1, TEX261, COLGALT2, ZCCHC3, PA2G4, RNF41, SLC35F1, ZNF543, CACNA1C, PLRG1, NR5A2, FZD7, NPNT, PCGF2, RPS6KL1, IGFBP5, CEP170, RAB1B, ZNF655, THAP6, PPP4R3B, CNTRL, PCDHAC2, MED6, SLC1A4, SLC45A3, TRARG1, KCNJ10, PCDH7, MED8, ERG28, PRELID3B, CA2, NYNRIN, CCND2, DACT2, BNC2, PARM1, TMEM242, CYP21A2, GCC1, ATL2

Column: pone.0006677.s002.xls-Sheet1-Unnamed_4
Caption: terms cell cycle, lung cancer, oncogene or tumor suppressor in Entrez Gene annotations (supplementary **table S2**)  (0.27 MB XLS)  Click here for additional data file
Genes (160): CCNB1, RAB35, CBL, MMS19, CLASP1, KIF2A, ARHGAP20, CEP55, CUL4A, PSMD3, ANAPC5, SIRT5, DCTN3, MAP9, MYH10, TRIAP1, BIRC5, SUV39H1, KATNB1, PSMC5, TBL1XR1, HEMK1, WEE1, NCAPH, KIF5C, TK2, ACVR1, RAD51, PPP1CB, UNG, MCM7, ARID4A, SPC25, EXO1, MRE11, SRD5A2, RPS6KA5, PDS5A, PML, SMC5, TACC1, SMPD3, PPP6C, RAD9A, NLGN1, AFAP1L2, PSMD9, PSME3, BCCIP, RFC5, IRS2, DNAH11, SMARCE1, NFIB, CUL3, TCF3, SKA1, CDC25A, SLK, CDC34, CDCA5, DYRK2, CNTRL, PA2G4, TARDBP, RACGAP1, USP22, RBM38, DYNC1I1, RUNX3, BCOR, PRKDC, CDT1, MAP4, SUN2, UBE2C, SPIN1, HORMAD2, TUBA1A, ARL8A, NSD2, CDC23, TK1, DMBT1, CYP26B1, CCND3, SUPT16H, NF2, TSN, RBM7, APBA1, CLIP1, CCND2, RASSF5, MYH9, MPHOSPH6, TUBB, CDK6, HUWE1, KIF1B, NUDC, CHEK1, LIG3, GATAD2A, RECQL5, PCBP4, CCND1, SBDS, STARD13, CCNT2, EDN1, EIF4G2, CDKN2D, NFIA, TAF5, NT5M, BNIP3, MAD2L2, GADD45G, NF1, WWOX, MTSS1, FOXN3, PLAGL1, TLK1, RCOR1, FANCC, XRCC3, TIPIN, PRMT8, TNF, CDKN1A, CCNE1, NEK3, SMC1A, BCAT1, SPECC1L, ABL1, KIF5B, EML4, MAP7, PKMYT1, PDS5B, RAD51D, TTL, DFFA, SMG6, MAP2K6, POLD3, TUBGCP3, NBN, CHD2, BTRC, CDK5R1, HTATIP2, KDM4D, ALKBH3, MCM4, MAD1L1, SMC2

Column: pone.0006677.s002.xls-Sheet1-Unnamed_5
Caption: terms cell cycle, lung cancer, oncogene or tumor suppressor in Entrez Gene annotations (supplementary **table S2**)  (0.27 MB XLS)  Click here for additional data file
Genes (97): CCND1, ABL1, NTSR1, AVPR2, PCBP4, PRKCE, EPHA2, TP53AIP1, XRCC3, BTRC, CD274, CYGB, CXCR4, TUSC2, DLC1, INTS6, AGER, PPIA, TUBB, PIK3C2B, LYPD3, CDC42, EDN1, HDGF, STK4, EML4, B4GALT1, GRPR, AKT3, NR4A1, PRKCI, CEBPB, AXIN2, PAWR, OGG1, BCL2, HOPX, HMGA2, MYCL, CSNK1A1, DPYSL5, VDR, TK1, HSP90AA1, PRKDC, AKT1, PIK3R1, IGF2BP1, ITGA2, MAPK3, DAPK1, TK2, IL6, CXCL12, CDKN1A, BCL2L11, NRAS, CHUK, PIAS3, AKT2, RASSF5, RAD51, GJA1, CDK6, AURKB, OLIG1, GRB2, MAPK14, HSPA5, SLC29A1, FAS, TNF, RUNX3, VEGFA, COL4A1, PXN, CD82, S100A2, DNMT3B, FOSL1, PIK3CD, HK2, THBS1, PTPRO, NBN, PPP2R1B, BNIP3, IGFBP3, BIRC5, CACNA2D2, MAP3K1, IKBKB, DIABLO, MMP1, ARAF, CCNE1, ITIH3

Column: pone.0006677.s002.xls-Sheet1-Unnamed_6
Caption: terms cell cycle, lung cancer, oncogene or tumor suppressor in Entrez Gene annotations (supplementary **table S2**)  (0.27 MB XLS)  Click here for additional data file
Genes (90): HMGA2, PATZ1, NRP1, EPHA2, CBL, CCND2, CDC42, PIM1, RAB39B, DCUN1D1, ARAF, RAPGEF1, DNMT3B, ELK1, ABL1, CDCA4, MAPK3, EFNA1, MYCL, VEGFA, CCND1, THRA, FGF5, HSP90AA1, MUC20, MUC4, RGPD5, RAB8B, RABL2A, BACH2, HOXA1, CRKL, PAX8, IGFBP3, SET, RAB5A, NRAS, CDC25A, MAFK, AKT3, CEP55, TOM1, RAB15, RAB28, FUNDC2, FES, AKT1, IKBKE, BCR, PRKCI, CEBPB, AFF4, RABL3, RAB36, AKT2, ETV6, PEG10, GPR132, CCND3, TPD52, RAB2B, LYN, TNK2, GLI2, PML, BCL2L11, ABL2, MITF, MYB, MAD1L1, RAB35, LCK, GAB2, FOSB, TOM1L2, DAPK1, RALB, RAP2B, RAB40B, MYBL1, LETMD1, RAB3D, BCL2, CXCR4, RUNX1, PELP1, ANXA2, RAB1B, FOSL1, HMGA1

Column: pone.0006677.s002.xls-Sheet1-Unnamed_7
Caption: terms cell cycle, lung cancer, oncogene or tumor suppressor in Entrez Gene annotations (supplementary **table S2**)  (0.27 MB XLS)  Click here for additional data file
Genes (111): BECN1, MCPH1, PPARD, RASSF4, LIMD1, NF1, IKZF2, NF2, CCND2, RASSF5, HOPX, ACACA, KCNRG, PPM1A, AXIN2, AMER1, TIGAR, ST13, WT1, DIDO1, PPP2R1B, NUP98, MDC1, FOXO1, CXCR4, NDRG1, BIRC5, DPH1, AURKB, PCGF2, BNIP3, MAP3K4, UNC5A, AIP, CYGB, CRIPTO, CHD5, MAPK3, SMARCE1, NTN1, EPB41, PRDM1, INTS6, CCND1, WWOX, ENC1, E2F2, TRIM59, GJA1, TCF3, HIC1, ABL1, LETMD1, MTUS1, BCL2, HOXA9, CDC14B, PTPRO, UHRF1, PLAGL1, PML, TNK2, GADD45G, TARBP2, CDKN1A, MTAP, CDK6, IGF1R, E2F5, BCR, NR4A3, TPM1, DNMT3B, BAP1, PCBP4, RUNX3, LZTS1, CTDSPL, FOXP1, NR4A1, DNMT1, CCND3, STK4, EPAS1, LYN, SET, MAPK14, DAB2IP, E2F6, DAPK1, KLC1, CD59, CBFA2T3, IGFBP3, CEBPD, COQ8A, S100A2, IL17RD, YWHAH, PAWR, TRARG1, DLC1, KIF1B, RUNX1, PRX, TUSC2, STIM1, HUWE1, KDM3B, MAD1L1, LDOC1
